Gene lists read by software from the paper's tables and supplementary files (Rummagene). Names were converted to human gene symbols, whatever the organism studied; row order is not kept.

Genes (1557): CFAP47, KRTAP10-4, C8orf82, KRTAP13-2, OR2T8, NPY2R, BICC1, OR4C11, ZNF765, ZCWPW2, CWH43, ZNF229, ESR1, C16orf90, COBLL1, TMEM175, LAMA2, ANOS1, ZNF561, KRTAP10-11, TOLLIP, OR8U3, L3MBTL4, CLNK, SIPA1L2, PEG10, CDC45, ZNF461, CDX4, BEND5, CYYR1, KRTAP19-8, XIRP2, PCDHGB2, ZNF875, OR4B1, SBNO2, DDX53, ZNF180, CADM2, ZNF562, ARHGAP42, ZNF77, DTNA, CYP2C9, ZNF91, OR2T4, ZNF440, ZNF879, SGCE, TAS2R1, SERPINB11, PLCB1, IRF7, ZNF527, GABRG2, ZPBP, TRIM58, ATRNL1, FPGT-TNNI3K, SPAG16, DISC1, ZNF93, BNC2, ZNF550, OR4A16, ZNF677, KRTAP20-3, OPCML, TRMT2A, PPP1R9A, DOK5, CCNL2, OR13C5, CTDP1, OR7D2, ANKMY1, EYS, ZNF479, ZNF124, PCDHB13, LRRC4C, TRIM77, FBXW9, KRTAP7-1, FBXL17, MAGEB18, MPPED2, SKI, REG3A, PCDHGC5, OR2M5, SLITRK2, SACK1H, OR2L8, DNAH14, DVL1, DLG2, TGFBR2, PPP1R1C, ZNF506, SMC2, CDK11B, ZNF227, SOX11, NRSN1, IMPACT, NALCN, FN3KRP, ZNF846, PUSL1, ZNF707, GNAI1, ZXDA, ZNF138, KCNS3, OR5D13, GRM3, ZNF222, GREM2, TPTE, PCDHGA9, ZNF564, CEP128, DCAF4L2, TLE4, MEP1B, NRG3, ZDHHC8, CHODL, MAGEB16, HDAC9, PCDHA8, ZNF616, PCDHB3, ACTRT2, KRTAP20-2, C22orf39, SATB1, WDR83, PEX5L, GUCY1A1, MCTP2, ZNF544, RASEF, KRTAP13-4, SPOCK3, SCN3A, BTBD3, TJP3, OR13C2, LARGE1, SHOX, OR2T6, ZNF708, KRTAP10-2, NLRP12, OR4C16, PCDHGA6, ZNF16, SSU72, TAF7, MSR1, CASKIN1, DGKI, CNTNAP2, ZNF283, CELF4, FRK, ZNF814, ZNF660, KLHL17, CENPW, ZFR2, UVSSA, SLC38A11, EDIL3, OR5M1, SNTG1, ZNF761, KCNQ2, ARL4D, INPP5A, GRID2, OPN5, CHMP2A, ZNF701, PWWP3B, CDH18, CACNA2D1, KRTAP10-3, ANGPTL5, ZNF431, CPNE8, NKAIN2, FMO2, KCND2, ZNF354C, PCDHGA7, SOX3, ZNF460, CTNNA3, MAGEC1, AASS, ADGRL2, KRTAP10-6, TPRG1, ZNF7, TMEM47, KRTAP19-4, BAGE, ZNF14, ZWINT, PCDHB1, FRMPD4, PCDHB2, ZNF595, MIB2, SPANXN4, ENPP2, MRPL54, KLHL14, TBX15, EHMT1, CARD18, ZNF34, ZNF670, FBRSL1, POLE, HCRTR2, ZNF732, OR5AR1, OR10AG1, RPSA2, ZNF850, SEMA3D, LIG4, PCDHGA10, OR7E24, ZNF304, ADAMTS1, PIGG, PCDHGB4, ISG15, CASP1, KCNJ3, CDH2, KRTAP19-7, SSBP1, FRG2C, OXCT1, BMPER, ZNF429, TSPAN19, MAL2, SLC19A1, PUF60, C10orf90, TOX3, ZNF83, CHFR, NPSR1, KITLG, PHRF1, ZNF430, RNF148, GABRB2, ZP4, IFT38, OR2AK2, SLC25A1, PDE6B, ZNF681, SERPINB4, EPM2A, PCDHB7, GALNT13, PCDHB5, LRIG3, ZNF530, TMEM240, NEXMIF, EPPK1, RESF1, NUPR2, MRPL20, GPATCH2, UGT2B15, PEG3, UNC80, RTL10, CXorf51A, GABRA2, OR4C15, UGT2B17, OR5M9, ADAMTS2, SCRIB, DLC1, GABRG1, ZNF680, CALML6, PRLR, C11orf87, REG1B, PLPPR1, LRRTM4, ZNF614, PCDHB8, GUCY1B1, ZNF385B, KRTAP10-7, PTCHD4, ERICH3, CIMAP1D, FGFRL1, RGS17, ZIK1, SPANXC, IFI44, UNC5D, FEZF1, OR5H15, KCNH5, FIGN, KRTAP8-1, SPANXB1, RND3, PCDHA13, OR5M10, DSCAM, FSTL3, ZNF695, LRRTM3, ZNF354A, CHMP1A, OR5L2, OR5T1, KRTAP26-1, ITGBL1, ZC4H2, ZNF226, REG1A, FMN2, MAGEB5, MUC5B, ZNF200, ATAD3C, ZNF141, RAB26, KRTAP21-1, CDK10, B4GALNT4, CCDC200, MACROD2, ANO9, ZNF571, PTPRK, PGAM5, PCDH11X, LRRIQ1, SLC24A5, SDK1, NR3C2, KCNU1, KRTAP20-4, MAGEC2, ZNF235, ZNF44, DPRX, FAT3, ZNF782, PLEKHN1, DCDC2C, ZDHHC15, TANGO2, ZNF134, FCER1A, CADPS2, ZNF354B, ZNF735, PCDHB16, KLF12, NOX4, HTR1B, KRTAP27-1, ADAP1, COL24A1, OR5AP2, ZNF679, ZNF793, CPS1, ADAMTSL1, ZNF57, NELL1, OR4C3, ANO5, PLXDC2, OR2T3, ZNF611, ZNF10, UTRN, KRTAP10-8, TRIML1, DPYSL3, EPHA6, MYF5, INTS11, GZMM, MC3R, ASIC5, ZNF804A, ZNF587B, ATP13A1, COX7B2, CPTP, DUXA, ZNF525, SLC49A3, TAFA4, OR13C3, ANK2, MZF1, GPM6A, PCDH15, IL7R, ZNF264, QTGAL, TNFRSF11B, OR4A5, EMCN, ZNF649, NYAP2, C8orf48, PGR, DPYD, GPC1, ATP10B, DIO2, MDGA2, AFF2, ZNF404, ZNF101, LMNTD2, UBE2E2, ZNF716, DDI1, CYP7B1, ZNF676, OR9G4, ZNF383, RAB40B, VCX3A, PCDHA7, OR2T2, DKK2, FGF22, ZNF554, ZNF273, ZNF709, ZNF729, ZNF600, VCX3B, MGAM, ZNF17, OR4S1, EYA1, MBL2, PKIA, THOP1, SNX7, HRH4, C19orf18, HDGFL1, NPAP1, ZIM2, TLR4, ATAD3B, OR13C4, WDR83OS, CERKL, PCDHGB3, PCDHB10, ADAM18, OR4A47, ZNF623, FAAH2, ZNF324, PHYHIPL, MINAR2, FAM174A, OR14C36, SPATA17, KRTAP6-1, NTRK2, C12orf42, NCKAP5, NAV3, CPNE7, ZNF534, CDK11A, NKX1-1, ATCAY, OR2M3, HMGN5, C6orf118, SLC22A31, PRRX1, KHDRBS3, ZSCAN1, FLRT2, SH3GL2, EFNA5, KRTAP20-1, MDFIC, ZNF584, ZNF100, ZNF462, NAP1L3, KRTAP12-4, CDC14C, BANK1, KHDRBS2, DIAPH1, SLC24A2, KRTAP19-3, PRSS58, SEC16B, TTLL10, ZNF492, PIRT, RGS6, KRTAP25-1, ZKSCAN7, PRSS37, SESTD1, ZNF678, ESRRG, SPATA33, AADAT, LRRK2, ZNF577, PALM, PAK5, SNCA, ZNF773, POLRMT, SUGCT, SAMD3, TMEM52, SNURF, ZNF566, ZNF443, ZNF587, WDR87, ZNF626, PABPC1L2A, EDA2R, FNDC10, ZNF724, SGCZ, CLEC14A, PCDHB6, MICU3, DCDC2, VN1R2, ZNF382, OR4C45, ZNF852, DUSP28, NLGN4X, ONECUT1, BMP4, ZNF891, PCDHA6, TAS2R3, CDH13, ZNF442, SERPINA7, NRXN3, CLDN17, DACH2, MMP16, AQP4, SLC6A14, CDH20, STS, PRKCZ, SNTB1, VGLL2, ARHGAP20, CCSER1, ST6GAL2, ZNF521, ZNF736, C6, SERPINB7, OR1F1, ASXL3, ZNF320, OR5M3, NLGN1, CNTN4, ZNF772, NRBP2, NTPCR, GPC5, KRTAP22-2, RGMB, AR, TBX1, OPRM1, TNC, ZNF510, OR2C1, EDNRB, TGIF2LX, ZNF415, MEI4, ZNF45, IQCJ-SCHIP1, CDK14, SHISA6, AMY2B, AURKAIP1, SPTLC3, PTGFR, EOMES, ZNF284, ADGRL4, ZNF726, ZNF556, MADCAM1, GHR, HMGCLL1, CFHR4, KRTAP15-1, PCDHA10, ZNF836, DAOA, RSPO2, DCDC1, PCDH7, CFAP74, RHOJ, PUDP, ZNF497, SIGIRR, KRTAP21-3, MGAT4C, ZNF251, TRHDE, PPDPFL, DEAF1, OR9G9, ZNF529, PTGS2, KRTAP10-10, KRTAP10-9, SLC5A8, GAK, GABRD, OR10J5, ADAM7, SPAM1, ZNF33A, PCDHGB1, ZNF728, ZNF665, CA10, ASTN1, ZNF256, PLCXD3, AGTR1, RPRM, SLC25A2, POTEA, ERVV-1, CCDC141, ZNF8, TRAF7, SLIT2, CYP2C19, CBLN2, ZNF35, ZNF766, DLGAP1, RARB, USP29, PPP1R2B, ZNF454, ZNF560, USH2A, AGRN, PXMP2, HAS2, ZNF250, PCDHB9, COLEC10, ZNF350, TAS2R16, NAP1L2, CTNND2, KCNC2, NEUROD1, CPB1, ST6GALNAC5, ZNF586, SCNN1D, CCDC39, ZNF285, CPXCR1, ZNF468, POF1B, ZNF778, ZNF132, SLC35F4, FUT9, GPC6, TRIM51, CHRM3, OR7G3, STXBP5L, CHL1, ZNF37A, ZNF177, TAS2R38, PCDHGC4, KRTAP10-5, CCDC85A, TAFA1, MAGEB6, TACR3, SHC2, MGST1, RIMS2, ZNF432, PAX3, ESS2, ZIM3, DGCR6L, NRG1, UBE2J2, DMD, ZSCAN18, PCDHGA4, FBN2, ZNF573, ARHGAP32, NEBL, RUNX1T1, VWA1, ZNF790, TMEM232, ADGRB1, FIBIN, C1QTNF12, CLDN5, ZNF20, NCAPG2, ACSF3, NECTIN3, OR11L1, DPEP1, SPATA19, SEMA3E, ZNF829, VCX, DIAPH2, ASTN2, ZFP82, PDZRN4, IQCJ, LIN7A, TMEM278, ZNF254, H3-5, FAM47B, DNER, ZNF197, RASSF7, CTNNA2, ZNF776, KRTAP13-3, LANCL1, PLEC, TMEM132C, TRIM28, ADAMTS19, IQUB, ZNF266, TRIM48, OR14A16, COL12A1, SLC10A2, GPX4, PCDHA4, ZNF233, RIT2, HAVCR2, ZNF610, TNFRSF18, PPP1R3A, CFHR5, UFD1, MAP2, IMPG1, SOX9, COL22A1, PACRG, ATP5ME, FMO3, KCNK2, GSC2, ZBBX, HCN2, PCDHA3, BRINP1, TAS2R4, ZNF135, PLPPR5, KRTAP13-1, CCDC171, KRTAP19-6, ODR4, ZNF439, ZNF486, RANBP1, ZNF502, MYL5, KIAA1217, PCDHA2, OR5D14, DNAH5, PTPRD, PRDM9, GLRA2, ZNF570, CDH6, HYAL4, PTPRZ1, NKAIN3, PRKG1, TAS1R3, ZNF671, SEMA3C, ZNF552, COL20A1, FTMT, ZNF549, MUC15, PCDHGA12, NMUR2, FGF20, ZNF823, GBA3, ELFN1, SAMD12, B3GALT6, ZNF317, IMMP2L, GCG, FMO1, FAAP20, FAM133A, CHRNA4, ZNF385D, ZNF98, IFIH1, ANKRD30A, ERVV-2, BAGE4, OR13C8, PTN, GTPBP6, ZNF43, PTDSS2, CDH9, TSC2, OR4C13, EXT1, ZNRF4, MAP2K6, ZFP42, CNBD1, ABCA13, UNC13C, ZNF543, PCDHAC2, SSTR1, ZNF28, RYR2, LRRC3, ZSCAN22, KCTD8, CCDC166, PRL, ZNF567, ZNF263, TBX22, PCDHA11, NAALADL2, DGCR8, IRX1, OR13F1, KRTAP11-1, UGT2B28, THSD7A, PCNX2, MROH9, ARPP21, ZNF417, TRIM49B, TTC34, SLCO4C1, OR4A15, CXorf51B, ZNF480, OR9A4, ZNF26, PKP3, SPANXN1, ZNF585B, TNNI3K, TSSK2, KRTAP12-3, UGT2B11, HES4, CFHR2, ADCY8, KRTAP23-1, CHCHD2, FRG1, DOCK1, DIRAS1, ZNF75A, PPP2R3B, KIF15, LRRC56, NRK, ZNF490, ZNF221, FSCB, TRPM2, CDC34, ZNF837, DOK6, ZNF274, KRTAP6-3, NOXA1, ZNF420, ZNF763, ZNF727, AZI2, NTNG1, ZNF699, TMEM200A, ZNF230, OR5M11, SLC4A10, OR2M2, ACER1, EPHA4, NPS, LRP1B, OR2L2, KIAA1143, PLA2G4A, SPATA6, MLIP, GFRA1, MUC19, PCGF3, TMEM117, VN1R4, BRSK2, ZNF33B, TMEM106A, KRTAP10-1, NOC2L, ARVCF, NDNF, DRD4, ZNF804B, CLDN1, NEK10, DKK1, LRRC3B, HDX, ALKBH7, DGKB, RNF180, ZBTB45, KLF8, OR5T2, PCDHGB7, KRTAP22-1, OR5T3, RBMS3, IL15, ZFP14, EXD3, OR4X2, ANKS1B, ZNF69, SLC8A1, VWC2, SLCO6A1, OR4X1, STK32A, NOL4, ANKRD65, SEMA3A, GRB14, TINAG, TPGS1, PPP2R1A, SMIM17, TPK1, TIGD7, RBMS1, PRDM16, WDR45B, HS6ST3, GRM6, EYA4, PCDH18, CDH12, ZNF845, ZNF813, MORN1, PCP4, FSIP2, HS3ST1, CASP5, GNG7, ZNF548, ZNF737, PIK3C3, ZNF418, ZNF568, DHPS, RNF212, AJAP1, ZNF501, RECQL4, MAN2B1, SLC13A1, ADAM29, FBXL12, KCNJ2, ZNF605, VSTM2A, RFC3, OR5D18, OR5H1, PERM1, PRKN, PPP1R2C, DDX51, ZNF808, CNTN3, SEMA6D, MIER2, KIF2B, NT5C1B-RDH14, POM121L12, EIPR1, CARD16, ZNF234, UGT2B4, ROBO2, CLTCL1, ZNF225, FGF12, NETO1, PDE4D, FAM110B, GTF2F1, COX19, ZNF90, CPLX1, NMRK2, SGTA, TNPO2, ZNF329, PCDHA1, AGMO, ASPM, PRMT6, HCN1, FRG2, ATAD3A, NALF1, ZNF675, BLID, GRM5, KCNIP4, TMEM74, APBA3, RGS7, SCT, OR2T1, PCDHGA2, GOLGA3, GRM8, OR2T12, SPON2, SERPINB3, OR2W3, HTR1A, BRINP2, CACNA1B, ZNF607, RPS5, ZSCAN32, PCDHGA3, MAGEC3, VAV3, CWC22, KCNJ16, VCX2, UGT2B10, ZNF841, PXDNL, CEACAM20, ZNF578, SEMA5A, CDHR5, GARIN6, ZNF155, HIRA, ZNF540, SPATA31D3, ZNF471, NEGR1, PCDHB11, PCDHGA11, PCDHB12, COL21A1, ADGRA3, PTPRN2, MTNR1B, SYNE1, ZNF730, PRDM5, GPR37, GRIA1, REDIC1, NPR3, NOBOX, PID1, IGSF9B, FOXK2, CDH11, DGCR2, ZFP28, CNTLN, BBS9, MMP23B, NRXN1, CSRNP3, TMEM229A, PRKAR1B, SPANXA1, ZNF555, RNF126, EMB, TRIM64C, GUCY1A2, SLCO1C1, OR5AS1, LDOC1, ADAMTS5, CSTF2T, ZNF416, LYPD5, ZNF25, PCDHB15, ZNF260, WDR72, GPR149, SLC27A5, SPEF2, MISP, FGF14, TBCD, ADGRL3, PARP8, PDC, IPCEF1, ACP5, RNF225, ZNF268, KCNG2, RNF133, KCTD16, UGT8, CSMD1, SLC4A7, VN1R1, PRIM2, LMCD1, TRPC6, KRTAP19-2, ZNF585A, MATK, PCDHGC3, AGBL4, BAGE5, ZNF174, SPMAP2, CTBP1, OR1C1, ZNF738, ZNF85, SYT1, LRMDA, COMMD5, ZNF816, OR8H1, ZNF547, CLPP, SLC66A2, MYO3A, ZNF700, PLK2, IL1RAPL1, GADL1, ZNF816-ZNF321P, TAFA2, CDH10, RAX2, EPB41L3, GORAB, DAW1, KRTAP12-1, PDHA2, ZNF569, CLEC5A, CDH8, SACK1B, AGBL1, GRIA4, SGCD, RNF138, PCDHB14, TRIML2, OR4C12, ZNF559-ZNF177, FAM13C, COMMD10, TMTC1, PCDHAC1, GP1BB, PCDHGA1, CNTN5, ARHGEF9, OR7G1, PCDHA12, TXNRD2, ZNF441, DGKQ, MYF6, PPP3CA, RNH1, ZNF563, OR8K3, DAPK3, F13B, PDGFD, INHBA, PCDHGA8, ZNF717, GALNT3, PCDHB4, GRID1, GNB1L, DMRT2, PCDHA5, MAD1L1, SPATA31D1, CCDC178, ZNF470, ZNF682, PDE1A, KCNA4, OR5W2, TMEM132B, DNAAF5, ASMTL, ZNF721, TFAP2D, FAM47A, AURKC, IGSF5, TLE1, MEFV, SORCS3, KCTD1, UBE2M, ISL1, DPP10, FMO4, CNKSR2, ITGA4, LGSN, KCNH7, TMEM200C, AKAIN1, TNFRSF4, TENT5A, ZSCAN4, CNTN6, LRRN1, NR2F1, ARAP2, PCDHGB6, CDH15, SPANXN3, MAPK15, PDE10A, ZNF835, TSPEAR, NDST3, FN3K, ANO4, IL7, IL1RAPL2, ZNF99, UFL1, OR6F1, ZNF615, ARHGAP39, GABRB1, ZNF208, GAREM1, NOC4L, GALNT9, MTMR8, ZNF331, ZNF136, GFRAL, FBXL7, ZNF613, GRM7, DYNC2H1, SLC17A6, ZNF107, OR2L5, SLCO1B3, GALNTL6, OR5F1, STPG2, HRAS, OR9G1, COMT, DCC, BRINP3, NREP, FSHB, ZNF257, LRRIQ3, SULF1, PCDHGB5, SDF4, SLITRK4, ZNF71, PKHD1, FPR3, GNAT3, SIPA1L3, SLC26A1, ANKRD30B, PCDHA9, PABPC1L2B, APP, ZPLD1, IFI44L, ANKRD11, NDN, OR2L3, VGLL3, ZNF551, HAVCR1, THSD7B, ZNF491, SCHIP1, PLCXD1, ZNF493, RTN4R, CALCRL, KRTAP19-5, ZNF791, WDR49, ZNF597, SPANXA2, ZNF419, SALL1, CNTNAP4, LRRC14, SLC35E2B, ZNF140, PRXL2B, PLD5, IQANK1, LPP, ZNF112, ANKLE2, KRTAP12-2, MAGI2, TINCR, WDR17, REG3G, ZNF528, TP63, ZNF154, ZNF844, ACAP3, RIMS1, CHST9, FAM135B, PPP2R2B, NELL2, AGTR2, ZNF606, JMJD4, COL18A1, ZNF426, A1BG, KCNV1, LUZP2, CBLN4, ZNF669, DDIT4L, SPANXD, OR5D16, C8orf34, MRPL40, TENM2, KRTAP6-2, OR2M7, ZNF345, SPHKAP, ZNF718, LRRC24, NADK, PKD1, RALYL, KCNN2, YIPF7, FOXP2, ZNF446, ANO3, KRTAP21-2, ZNF667, OR5L1, MUC2, ZNF211, OR7D4, AMY2A, BSG, MROH2B, SLC39A3, ZNF121, OR2L13, PPP4R3C, ZNF324B, BBOX1, PRSS57, CHRM2, ZFP2, JAKMIP2, BMP5, ZNF749, ZNF223, BACE2, APCS, ZNF347, OTOGL, INSYN2A, RFX7, ANKRD30BL, FOLH1, C1orf159, TAS2R5, NAA60, UBL5, INPP4B, ZNF253, STAC, KRTAP24-1, PCDHGA5, GPR174, C2CD4C, CAPSL, PSPN, FSHR, BAGE3, DPP4, OR5H14, OR4C46, MUC5AC, CLDN8, NTM, ZNF627, NTMT2, SUN1, SNRPN, ZNF799, P3H2, KCNH8, ZNF84, CNTN1, PCLO, GRXCR1, GET4, CNTNAP5, MMEL1, ROBO1, PLPP2, PCDH19, KRTAP10-12, MAGEE2, ZNF805, NT5C1B, ZFP30, PI15, TFEC, KRTAP19-1, IDUA, ZNF878, ZNF559, MAEA, MAP10, ZNF880, TRAPPC2B, MALRD1, ST6GALNAC3, OR2M4, ZNF517, TMTC2, ZNF160, SORCS1, MXRA8, MYCT1, ZNF433, LRATD1, ZNF625, OR5M8, ZNF224, CHSY3, TIMD4, ZNF248, FAP, NKX6-2, KCNMA1
Column: pone.0173723.s008.xlsx-A_genes_in_dLOCKs-K562_UNC0638_K562_control_alpha0dot90
Caption: Table A in **S7 Table**  Gene sets.This file contains ten tables labeled A–D.(XLSX)  Click here for additional data file

Genes (1219): IMPACT, ZNF415, P3H2, TINAG, OR4S1, FMO3, GBA3, GZMM, TSSK2, ZNF670, PRRX1, OR4A15, KITLG, SULF1, NAP1L2, IGSF5, SPTLC3, SPAG16, NELL2, PCDHB1, DMRT2, GABRG2, KRTAP12-3, PCDHGB4, VGLL3, ZNF347, ZP4, ATAD3B, CBLN4, PCDH7, LRIG3, MTNR1B, CNTN4, ZNF875, NDN, ZNF813, PXDNL, ESS2, ATAD3A, OR5F1, APP, SERPINB7, KRTAP10-4, A1BG, GFRA1, ZNF708, MYL5, ATAD3C, CDH12, ZNF284, ZNF682, SHC2, PIGG, KRTAP13-1, OR5AS1, HMGN5, MAGEC2, ZNF732, MAN2B1, CEACAM20, PCDHA2, ARAP2, ZNF816, ACAP3, OR13C3, OR8H1, MROH9, TRIML1, OPCML, PCDHB9, TRIM28, PLEC, ZNF521, NKX1-1, PCDHGC5, NYAP2, MMP23B, STPG2, NADK, INHBA, SSTR1, RASSF7, ZNF345, ZNF606, TP63, PID1, ZNF26, PCDHGB5, FAT3, ZNF432, ZNF665, NT5C1B-RDH14, TRMT2A, LRRC3, SLC13A1, PDE6B, ZNF738, TMTC2, CSTF2T, ZNF525, KRTAP20-4, DLGAP1, NRBP2, TMEM74, FOLH1, MAGEB5, ZNF385D, GRM5, KHDRBS3, LRRC24, PIK3C3, KRTAP26-1, TIMD4, OR2AK2, TAS2R3, PACRG, SPANXA1, ZNF233, BSG, NEK10, BICC1, PABPC1L2B, CCNL2, PDHA2, ZNF675, PRIM2, ZNF84, ZNF730, SLC24A2, POM121L12, NMUR2, PHRF1, ZNF544, HDAC9, MLIP, KHDRBS2, KRTAP10-1, VN1R1, FBXL7, PCDHGB7, C19orf18, DDI1, KCTD8, ZNF324B, CLEC14A, PRKAR1B, KRTAP19-7, STS, PCDHA3, RNF138, KRTAP12-2, USH2A, IRX1, MAGEB18, SUN1, ZNF543, KCNU1, CDH6, CEP128, POTEA, IMMP2L, PCDHA5, LMNTD2, OR4A47, OR7D2, PLPP2, PKIA, ZNF426, SCN3A, MXRA8, OR4B1, MICU3, ZNF71, FSHB, ZNF562, ZNF841, POF1B, ZNF534, KIF2B, ZNF354C, CDH18, PPP1R2C, KRTAP13-3, ZNF716, MAGEC1, MEP1B, SPOCK3, DYNC2H1, TNFRSF11B, ZNF547, TRIM77, ZNF320, RASEF, ZNF586, ZNF676, KCNJ16, FSHR, ZNF490, RND3, ZNF607, NRXN1, OR5L2, GORAB, ANKRD30A, IGSF9B, MAGI2, MACROD2, ATP13A1, KCNIP4, TNNI3K, TLE4, WDR83OS, TOLLIP, PCDHB16, ZNF681, TNC, NPSR1, PTCHD4, B3GALT6, TSPEAR, ZNF404, CCDC166, ZNF551, OR7G3, PCDHGB6, ZNF615, ZNF222, SLITRK2, KCNMA1, C1orf159, ADGRA3, ZNF227, PRDM5, ZNF578, KRTAP19-8, KRTAP6-1, DPYD, ZNF550, ZNF417, ZNF93, ANO4, ZNF454, FLRT2, TFAP2D, ZNF418, ZNF470, ZNF91, ZNF99, CHRM3, ZNF254, DGCR6L, PRLR, ZNF431, FTMT, NAP1L3, PWWP3B, UBE2M, SLC4A7, SLC24A5, PCDH18, ZNF350, ZNF492, KRTAP10-2, BEND5, MAEA, ZNF223, PLCXD3, UBL5, PI15, INSYN2A, ANO9, ADGRL2, SGCZ, RGS7, MC3R, ZNF112, TNFRSF4, NETO1, FAM110B, ZNF440, BAGE4, DVL1, ZFP42, PCDHGA3, ADAMTS2, ABCA13, DAOA, LRRTM4, GNAT3, ZNF28, ZNF844, ZNF253, ZNF226, KRTAP12-1, OR9G4, KLF8, MADCAM1, AKAIN1, CFAP47, GPATCH2, OR4C13, ZNF274, RNF180, NKAIN3, ZNF230, OR7E24, HCN2, PTGS2, OR5AR1, SPATA6, PRSS58, ADAM7, ZNF98, SACK1B, SPEF2, IQCJ-SCHIP1, ZNF383, ASTN2, ZCWPW2, GUCY1A1, ZNF132, SPATA31D3, ANKRD65, GABRB1, SPATA19, TRPC6, ZNF570, FMN2, PTPRZ1, SAMD12, SERPINB4, SGCD, PCDHB12, CDH13, ZNF814, PGR, IMPG1, DCDC1, PCDHGA6, TMEM117, DHPS, ZNF443, FMO4, DAW1, CPLX1, DOK6, OR5T3, SMC2, UGT2B4, ZNF211, CHFR, SIGIRR, VWC2, ZNF17, ANKS1B, TXNRD2, WDR72, PTPRD, KLHL14, SPATA17, RPS5, ZNF419, GABRB2, FAM13C, RTL10, MRPL20, PCDHB7, ANK2, VCX, CTNNA2, CDK11A, OR10AG1, ZNF77, EOMES, SERPINB11, TAFA4, NCKAP5, ZNF829, ZNF585A, ZNF560, DLG2, ZNF138, FGF14, ZDHHC8, CA10, MRPL40, WDR83, DMD, MAGEB6, FSCB, ZNF439, ZNF610, ODR4, DEAF1, ZNF283, ZNF154, ZNF83, AZI2, ZNF510, OR5T1, ZFP28, KRTAP13-2, GRIA4, FPGT-TNNI3K, ZNF611, MIER2, ACP5, DKK1, PCDH19, CDC14C, SUGCT, ZNF141, IL7R, DIO2, KCTD16, OR2W3, OR13F1, AURKC, PIRT, TGFBR2, ZSCAN4, TRIM49B, DSCAM, ZNF623, ZNF749, KRTAP15-1, GAK, ZNF317, SEMA3E, TTC34, PPP2R1A, SLC38A11, ISL1, SPANXN1, PCDHB3, NPAP1, HRH4, MDFIC, TAFA1, ZNF559, ZNF587, SLC49A3, ST6GALNAC5, FAM135B, NRK, KCNA4, STK32A, ZSCAN18, OR5M9, LRRC4C, ADAMTSL1, PTDSS2, NAV3, RALYL, UBE2J2, QTGAL, PCDHB6, SOX3, ZNF577, PCDHB11, DKK2, C2CD4C, ZNF669, ANO5, ZNF442, VN1R2, ZNF256, OR2L3, BAGE, LRMDA, CTBP1, SLC25A1, ZNF728, ZNF25, ZSCAN1, ZNF600, GNB1L, OR5M1, OR5W2, L3MBTL4, PRKN, NKX6-2, ADCY8, PCDHAC2, DCDC2, UFD1, OR7G1, FAAH2, SPATA31D1, LRRIQ3, MIB2, CLEC5A, PCDHA1, PPDPFL, NEGR1, C6orf118, REG3G, ZNF695, NPY2R, EPB41L3, KRTAP10-7, SEMA5A, RTN4R, SMIM17, ZNF671, SORCS3, NRXN3, SH3GL2, UGT2B11, CCSER1, NCAPG2, ANOS1, FRG2, ZNF721, ZNF724, PCDHA12, EPM2A, TMEM229A, INPP4B, BACE2, ZNF569, KRTAP20-1, PRMT6, ZNF559-ZNF177, ZNF461, C8orf82, RPRM, CADPS2, NTMT2, C8orf34, ZNF614, ZNF177, RNF148, AGBL1, PCDHGA1, MZF1, CLDN5, OR5D14, CHST9, ZNF85, PRKG1, AURKAIP1, RARB, TTLL10, KCTD1, TLR4, PPP1R1C, ZSCAN22, LRATD1, ZNF680, SNRPN, TRPM2, UFL1, MYO3A, FEZF1, PCDHB8, NLRP12, SACK1H, SEMA3A, CADM2, ZNF701, AR, ZNF626, ZNF772, SALL1, DNAH5, ZNF584, CDX4, ZNF556, ARVCF, DOCK1, FNDC10, TPRG1, GALNT9, HS3ST1, KRTAP21-1, TMEM132B, ZNF573, OR4X2, ZBTB45, PCDHB14, SCT, HYAL4, PGAM5, SNTG1, ROBO1, NLGN4X, GALNT13, IL15, PDE10A, RNF225, ZNF549, CXorf51B, GNG7, PCDHGB3, PPP1R9A, ZDHHC15, TMEM47, CNTNAP2, PCDHA13, GRIA1, ZNF879, KRTAP7-1, TAS2R16, PCDHGB1, VWA1, ZNF234, ZNF354A, ZNF493, ZNF587B, ZNF548, ZNF773, HS6ST3, KRTAP19-5, ZNF497, XIRP2, SOX9, TNPO2, PRDM16, GSC2, ZNF441, ZNF101, USP29, CDH2, OR5T2, CHMP2A, SPANXB1, FIBIN, PCDHB13, ZNF527, TAS2R38, UNC5D, ZNF121, PCDHA10, PEX5L, CNBD1, GRXCR1, ZNF124, FMO1, ZNF329, CNTN5, ZFP14, ZNF530, KRTAP11-1, TMEM278, KRTAP20-2, PCDHAC1, ZNF561, WDR87, KRTAP24-1, ARHGAP32, DNER, ZFP82, KCND2, ZNF605, FMO2, PRL, ZNF468, KCNK2, HAVCR2, VCX3A, TAS1R3, AQP4, PCDHA9, CYYR1, KRTAP13-4, GRM7, ADGRL3, LRRC56, KRTAP10-6, NT5C1B, ZNF735, PPP2R2B, OR4C16, GAREM1, ADAM29, ARHGEF9, MAL2, KLF12, FRK, TENM2, OR5M3, C12orf42, ASXL3, OR8U3, ZNF480, DIAPH1, ZNF699, CNTN3, ZNF766, ZNF486, TMEM132C, PCDHA8, PCDHGA4, ZNF208, ZNF835, BNC2, LRRC3B, ZNF808, CTDP1, ZNF471, REG1B, OPN5, ZNF462, IQCJ, PLPPR1, ZNF285, PEG10, PCDHGB2, FOXP2, NLGN1, FBN2, POLE, AFF2, ZNF568, CDHR5, CLDN17, EFNA5, ZNF382, ZNF20, ZNF679, FAM47B, ESR1, GRM8, KRTAP10-3, KRTAP10-10, PUDP, ZNF823, ZNF506, SLC27A5, ATRNL1, KRTAP6-2, OR4A16, ZNF160, CCDC178, FIGN, TBCD, EYA1, GARIN6, COX7B2, ZNF836, ZNF845, CIMAP1D, GPR37, PCDHGC4, CDC34, OR4C15, OR8K3, ZNF566, FSTL3, KRTAP12-4, ZNF416, ITGBL1, TRAPPC2B, CTNND2, LMCD1, ZNF564, KCNH8, KRTAP20-3, ATP5ME, ST6GAL2, OPRM1, JAKMIP2, OR9A4, CACNA2D1, CELF4, SLC35E2B, PCP4, ESRRG, GP1BB, FRMPD4, SLITRK4, UVSSA, PLPPR5, SCHIP1, PCDHGC3, PPP1R2B, ADAMTS1, SATB1, ZNF107, SCNN1D, DCDC2C, VCX3B, CPTP, IQUB, KRTAP25-1, CDH8, FBXL17, PDE1A, ZNF816-ZNF321P, ZNF805, SLC5A8, ZNF837, THSD7B, POLRMT, ZNF324, TAS2R1, IQANK1, ZNF155, MEI4, CTNNA3, PLXDC2, OR2M3, SLC25A2, C22orf39, MSR1, ZIM3, CCDC171, OR5M11, OR5D13, CDH20, SPMAP2, REG3A, ZNF14, ZNF709, ZNF221, SGCE, UTRN, DPRX, ZNF846, HCN1, CPS1, MUC5B, ZNF491, ZNF479, ASTN1, PCDHGA9, LIG4, ZNF224, RANBP1, PLD5, KRTAP19-2, ZNF616, ZNF677, CHSY3, OR2L2, ZNF625, ZNF700, OR13C4, TRIM48, TBX22, FPR3, PCDHGA5, ZNF69, ZNF567, ZNF736, KRTAP8-1, SDF4, GPC5, PARP8, ZFP30, KRTAP10-8, SEC16B, OR9G9, IL1RAPL2, MAP2K6, ST6GALNAC3, ZNF850, NRG3, ZNF260, CDH10, PCDHGA2, ADAMTS5, HTR1A, OR2L8, B4GALNT4, CNTNAP5, LARGE1, OR13C2, MGAM, RNH1, RBMS3, NTM, SYNE1, DPP10, ZNF33A, OR4C12, GRM6, PCDHB15, INTS11, ZNF727, SLC66A2, PHYHIPL, SHOX, ZNF331, FGF12, PPP1R3A, PRSS37, PDGFD, LDOC1, DDIT4L, DUXA, AADAT, KCNH5, BLID, ZNF304, KRTAP6-3, SOX11, KRTAP19-3, KRTAP22-2, RNF133, SEMA6D, CAPSL, ZNF430, CHRM2, SSBP1, BMP4, SGTA, HIRA, YIPF7, HDGFL1, RFC3, SCRIB, TPGS1, PCDHB4, PUSL1, FRG2C, ZNF726, ZNF460, ERVV-1, GHR, COL22A1, COL12A1, PCDHGA12, OR2M5, OR2L5, ZNF420, ZNF248, MTMR8, TMEM240, ARHGAP42, OR5D18, OR2T8, PABPC1L2A, FGF20, RGS17, MMP16, AGBL4, LRRN1, ZNF793, ZNF799, SHISA6, TLE1, GRID2, KRTAP19-6, PCDHGA7, ANKRD30B, NRG1, ONECUT1, RUNX1T1, BMPER, OXCT1, AASS, ANKLE2, OR5D16, BAGE3, ZC4H2, ZBBX, ZNF717, NELL1, MAPK15, GALNTL6, ZNF235, PPP3CA, OR5M10, NEBL, GRM3, ZNF763, SPAM1, EYS, TMEM200C, ZNF540, NRSN1, PCDHB5, NR3C2, CCDC85A, CNTNAP4, ZNF180, ZNF761, PDC, CSMD1, ZNF737, CNTN6, ZNF446, ZNF776, ZNF57, SIPA1L3, ZNF8, KRTAP10-5, ATP10B, PTPRK, SSU72, ZNF134, HAS2, FBXL12, PRDM9, SLC10A2, HRAS, ZNF529, TRIML2, ZNF571, GABRA2, ZNF649, ZNF880, PCGF3, RYR2, PCDHGA10, OR5M8, OR4C3, KRTAP10-12, ZNF627, GPC6, MALRD1, MPPED2, OR13C8, NTNG1, VSTM2A, OR4C45, PRSS57, ZFP2, PCDHA7, PLA2G4A, TBX1, NOBOX, CLNK, FBRSL1, MROH2B, CLTCL1, ZNF429, TPTE, OR2M2, INPP5A, CDK14, DGCR2, ZNF43, SPHKAP, ZIK1, TPK1, GLRA2, REG1A, ERICH3, PKP3, DOK5, ZNF354B, TAS2R4, ZNF552, DNAAF5, NKAIN2, OR4X1, NPR3, PCDHGA11, TRHDE, KRTAP19-1, SPANXN3, EXT1, BRINP1, ZNF585B, PCDHB10, ZNF790, BRINP2, IL1RAPL1, DGCR8, ZNF225, EPPK1, OR13C5, GNAI1, SERPINA7, FRG1, EDNRB, OR7D4, PAK5, ZIM2, TRIM64C, BBOX1, GADL1, OR4C11, TACR3, PCDHA6, LUZP2, ERVV-2, THOP1, ZNF782, CNTLN, PALM, ZPBP, KRTAP19-4, SYT1, SPANXA2, FAM133A, SLC39A3, ZNF878, ZNF44, ZNF273, FUT9, FGF22, CNTN1, DIRAS1, CDC45, PTPRN2, OR2L13, C1QTNF12, SPANXN4, ACTRT2, NOX4, NALF1, GOLGA3, PUF60, ZNF251, MYCT1, ZNF45, OR2M4, UBE2E2, TNFRSF18, NDNF, SERPINB3, ZNF804B, LRRTM3, C6, RNF126, OR9G1, PDZRN4, ZNF135, PEG3, ZNF136, SPON2, ZNF554, KIAA1217, ZNF37A, HTR1B, MISP, SNURF, ZNF729, KCNS3, SLC8A1, CDH11, RECQL4, KRTAP27-1, EMCN, TBX15, GUCY1A2, PCDHA11, NR2F1, ARHGAP39, OR5L1, LYPD5, NALCN, IRF7, ZNF707, C11orf87, PCDH11X, PTN, KRTAP10-11, TRIM58, SORCS1, UGT2B28, ZNF613, KRTAP23-1, AJAP1, NAALADL2, TAS2R5, CLDN8, OR5AP2, COLEC10, IPCEF1, ZNF229, ZNF765, KRTAP21-3, RPSA2, PTGFR, DCAF4L2, VN1R4, VAV3, PCDH15, ZNF100, FBXW9, ZNF34, BRSK2, COMT, AGTR2, ZNF791, TOX3, CXorf51A, KRTAP22-1, TAF7, VCX2, EPHA4, BAGE5, ZNF266, GREM2, PCDHA4, RGMB, PCDHGA8, ZNF264, MAGEC3, DRD4, ZNF433, ZNF555, KCNG2, TRIM51, DGKI, DCC, LRRC14, PXMP2, ZNF563, EPHA6, ZNF90, KRTAP21-2, KRTAP10-9, TAFA2, HAVCR1, MCTP2, ZNF528, DPYSL3, CDK11B, ZNF667, PCDHB2, MAGEE2, TANGO2, LGSN
Column: pone.0173723.s008.xlsx-A_genes_in_dLOCKs-K562_UNC0638_K562_control_alpha0dot95
Caption: Table A in **S7 Table**  Gene sets.This file contains ten tables labeled A–D.(XLSX)  Click here for additional data file

Genes (511): KRTAP19-4, ZNF737, KRTAP20-2, TOX3, ZNF28, C8orf34, ZNF726, C6orf118, CPTP, CYYR1, ZNF443, TAS2R1, SPATA31D1, HYAL4, CLDN17, ZFP30, ZNF385D, GRIA1, CCDC171, BNC2, ZNF227, DCDC2C, TIMD4, TTLL10, GRXCR1, ANOS1, ZNF681, ZNF552, KRTAP22-1, ZNF550, OPCML, ZBTB45, ZNF814, NMUR2, SLC4A7, KRTAP19-1, ZP4, GPATCH2, KRTAP26-1, SEMA5A, DPP10, ZNF823, EXT1, MAGI2, MC3R, EPHA4, HAVCR1, DVL1, DMRT2, ZNF285, CNTLN, ZNF274, ACAP3, NOBOX, ZNF816, ZNF446, RNF133, ZNF547, PDE10A, C19orf18, ZNF551, ZNF709, DPYSL3, HS3ST1, OR4C45, ZNF564, RND3, ZIM2, ZNF468, LRIG3, NTM, ZNF416, KRTAP8-1, SPATA17, RPRM, ZNF735, ZNF221, TRIM28, ZNF568, RNF180, CDK11A, OR4A15, ZNF20, ZNF441, ZNF878, ZNF700, ST6GAL2, ZNF345, KRTAP19-5, VCX2, ZNF235, NRG3, RYR2, KRTAP27-1, ZNF225, PEG3, FSHB, SNTG1, MIB2, VN1R4, ZNF772, OR4S1, DHPS, OR4A47, LGSN, PARP8, ZNF442, GADL1, SLC24A5, ZNF749, CHMP2A, ZNF525, ZNF112, MAGEC2, ZNF679, ZNF420, SOX11, LRRC4C, TRIML1, C1orf159, ISL1, LDOC1, SPATA31D3, AZI2, PEX5L, KRTAP20-4, ZNF230, DNER, ZFP42, KRTAP13-1, PCP4, GPC6, ZNF793, SCNN1D, OR4C13, ZNF585B, TRIM48, TAFA4, ZNF813, LRRN1, AASS, TMEM132B, ZNF324B, ZNF136, SPAM1, KCTD16, ZNF727, OR13C8, TAS1R3, ZNF563, CEACAM20, KRTAP25-1, KRTAP19-3, BEND5, AGBL1, ZNF765, SNURF, ZNF627, DUXA, ZNF382, KCTD1, TNPO2, BMPER, GREM2, OR13F1, DLGAP1, KRTAP19-7, PACRG, ZNF419, WDR83, CHRM3, NEK10, INTS11, CNTN6, ZNF347, SLC13A1, RPS5, SPANXA2, ZNF470, SEMA6D, ZFP28, IGSF9B, ZNF506, MEI4, AQP4, L3MBTL4, TRAPPC2B, MRPL20, ZNF625, RPSA2, TNFRSF11B, VN1R2, FAT3, ZNF761, PRIM2, SNRPN, PTCHD4, ZNF135, NLRP12, ZSCAN22, TENM2, NAALADL2, LRRC3B, TRIM64C, KRTAP13-4, ZNF284, RNF225, CDK11B, ZIM3, KRTAP7-1, ONECUT1, HTR1B, ZNF430, LYPD5, SIPA1L3, ZNF433, ZNF530, ZNF45, ZNF543, SLITRK2, ZNF845, ZNF600, OR4C12, ZNF253, IGSF5, ZNF548, PID1, KRTAP13-3, NRXN3, ZNF83, CDH13, ZNF462, ZNF233, TMEM229A, CBLN4, SUGCT, OR4C15, CNTNAP2, DSCAM, PTPRZ1, ZNF549, HTR1A, ZNF229, ZNF254, MACROD2, AURKC, HCN1, SPATA6, ZNF90, ANKRD65, CNTN4, ERVV-2, SAMD12, ZIK1, A1BG, USP29, ZNF677, CCNL2, ZNF716, IQUB, ZNF586, VSTM2A, CLNK, UBE2J2, ZNF573, SPANXB1, TPK1, AKAIN1, ZNF14, OR4B1, ZNF776, JAKMIP2, ZNF324, KRTAP19-6, FEZF1, EPB41L3, OR13C2, FAM135B, ZNF607, ZSCAN4, KRTAP21-2, TRIML2, NDN, KIF2B, SLC27A5, KCNU1, ZNF479, ZNF256, ZNF439, ZNF569, OR4C3, ZNF101, DCC, CNTNAP5, STK32A, TRIM49B, ZNF805, SMIM17, ZNF829, SH3GL2, ZNF226, KRTAP23-1, ZNF69, OR13C3, ZNF497, ZNF567, KRTAP6-1, ZNF461, DAW1, ATAD3C, ZNF799, ZNF837, NADK, KRTAP20-3, ZNF211, MMP16, ZNF132, SPANXA1, ZNF440, ZNF736, MAN2B1, ZNF85, VWA1, MMP23B, ZNF154, ZNF611, KCNA4, KCNIP4, ADAMTS1, NLGN4X, ZNF471, CADPS2, ZNF491, DPRX, ZNF626, MZF1, BACE2, AURKAIP1, ZNF460, CHST9, ZNF8, OR4X1, SDF4, ATP13A1, NELL2, AGBL4, OR4A16, IRX1, ESRRG, OR13C5, ZNF283, ZNF264, ZNF527, SSU72, ZNF490, ZNF383, FNDC10, ZNF682, ZNF875, OR4C11, RBMS3, FMN2, NR2F1, LMCD1, ZNF44, MTNR1B, PPP1R2B, SMC2, ACP5, ZNF180, KRTAP11-1, PPP2R2B, PXDNL, RNF148, MALRD1, MAGEC1, KHDRBS3, NRG1, KRTAP19-2, CNTN3, C1QTNF12, CLDN8, ZNF791, OR13C4, PRKN, PTPRD, FBXL7, OPN5, WDR87, TMEM278, KRTAP20-1, ZNF222, FBXW9, PCDH7, NRSN1, ZNF17, ZNF544, KRTAP21-3, APP, ZNF234, SORCS3, ZNF71, UBE2E2, ZNF320, KRTAP22-2, WDR72, ZNF570, ADGRA3, WDR83OS, ANKRD30A, ZNF417, ZNF404, ZNF671, ZNF93, PUDP, INHBA, ZNF331, PCDH19, TGFBR2, ZNF773, HDGFL1, ZNF667, ZNF415, ZNF160, ZNF223, SERPINA7, MAGEC3, ZCWPW2, GPR37, ZNF304, DCDC2, VCX3A, TMEM200C, UBE2M, RGS7, POM121L12, GALNT13, ZNF529, COL22A1, KRTAP6-2, TAFA1, HAVCR2, ZNF486, CA10, CDH11, ZNF587, SPHKAP, ZNF675, ZNF134, ZNF665, ZNF844, OR4X2, KRTAP6-3, SOX9, CTNND2, FOLH1, ZNF540, TMEM240, ZNF850, B3GALT6, ERVV-1, ZNF835, TNFRSF18, GRM7, ADAMTS5, PUSL1, ATAD3A, ZNF329, VCX3B, ZNF584, SPATA19, PRL, NPSR1, KRTAP19-8, BRINP1, FRG2, ZNF790, ZNF587B, NELL1, ZNF571, SGCD, KRTAP13-2, PWWP3B, VN1R1, ZNF606, ZNF763, KRTAP21-1, MXRA8, ATAD3B, SLC35E2B, FRG1, ZNF585A, ADCY8, ZNF816-ZNF321P, ZSCAN1, NR3C2, KRTAP24-1, TMEM117, ASTN2, SPTLC3, TNFRSF4, CDH2, ZNF224, NRK, ZSCAN18, ZNF418, KRTAP15-1, OR4C16, TAS2R16, ZNF155, NPAP1
Column: pone.0173723.s008.xlsx-A_genes_in_dLOCKs-K562_UNC0638_K562_control_alpha0dot99
Caption: Table A in **S7 Table**  Gene sets.This file contains ten tables labeled A–D.(XLSX)  Click here for additional data file

Paper: PMC5354391 (part 16 of 19)
